Paper: PMC5876467
Gene lists read by software from the paper's tables and supplementary files (Rummagene). Names were converted to human gene symbols, whatever the organism studied; row order is not kept.

Column: ol-15-05-6123.nxml--Gene
Caption: internal reference. Each reaction was performed in triplicate. The primers used are listed in **Table I**  Quantitative RT-PCR primer sequencesCCND1CCND2CCNB1CCNE1CDK6p27p21p53p57PTENE2F1SMYD5Suv4-20h1GAPDH
Genes (10): CCNB1, CCND1, CCND2, CCNE1, CDK6, E2F1, GAPDH, PTEN, SMYD5, TCEAL1
